Paper: PMC11084143
Gene lists read by software from the paper's tables and supplementary files (Rummagene). Names were converted to human gene symbols, whatever the organism studied; row order is not kept.

Column: 12967_2024_5242_MOESM4_ESM.csv--Table_S1_Choline_metabolism-related_genes
Genes (76): ALDH7A1 BCHE BHMT CHDH CHKA CHKB CHPT1 DGKA DGKB DGKD DGKE DGKG DGKH DGKI DGKQ DGKZ DMGDH EGF ENPP6 FOS GPCPD1 HIF1A HRAS JUN KRAS LYPLA1 MAPK1 MAPK10 MAPK3 MAPK8 MAPK9 MTHFD1 MTHFR MTR MTRR NRAS PCYT1A PDGFA PDGFB PEMT PIK3CA PIK3CB PIK3CD PIK3R1 PIK3R2 PIK3R3 PLA2G4A PLA2G4B PLA2G4C PLA2G4D PLA2G4E PLA2G4F PLCG1 PLD1 PLD2 PLPP1 PLPP2 PLPP3 PRKCA PRKCB PRKCG RAF1 RALGDS SARDH SLC22A1 SLC22A2 SLC22A3 SLC22A4 SLC22A5 SLC44A1 SLC44A2 SLC44A3 SLC44A4 SLC44A5 SLC5A7 SP1
